Gene lists read by software from the paper's tables and supplementary files (Rummagene). Names were converted to human gene symbols, whatever the organism studied; row order is not kept.

Genes (53): SNRPF, ACAA2, FTL, CALR, ACLY, ALDH1A2, EML2, TXNL1, NAGK, VWF, ETHE1, ADH6, CAP1, RBP4, ADK, PPP2CB, GK2, ACADS, PFN2, AMACR, PGLS, IFT25, NME1, PGP, ENOPH1, PYGM, PSAT1, MSRA, TARS1, SHMT2, MAPRE2, CD2AP, VPS29, PRDX1, ALDH1A1, TSNAX, PCMT1, ACADVL, NSFL1C, CTNNA1, KHK, GSTP1, PDIA6, MEAK7, ARPC1B, OXSM, ADH5, SEC13, PTGR1, CPE, HMGCS1, CEMIP2, MIEN1
Column: proteomes-08-00036.nxml--Gene_Symbol
Caption: (BA-dominant: Table 2), whereas 54 proteins were significantly lower in patients with BA (non-BA-dominant: **Table 3**)  Summary of proteins that are significantly high in stools of non-BA patientsPYGMMAPRE2HSPB11FTLRBP4TXNL1PGLSSHMT2NSFL1CHMGCS1OXSMADH6MSRASNRPFALDH1A1PDIA6NAGKALDH1A2ACADSARPC1BETHE1NME1CALRPRDX1ACADVLTSNAXADKCAP1CD2APKHKMEAK7ADH5ACAA2SNRPGP15PPP2CBCTNNA1TARS1EML2PGPSEC13GK2GSTP1VPS29PFN2ACLYCPEPSAT1CEMIP2MIEN1AMACRPCMT1VWFENOPH1PTGR1

Paper: PMC7709124
